Paper: PMC6813567
Gene lists read by software from the paper's tables and supplementary files (Rummagene). Names were converted to human gene symbols, whatever the organism studied; row order is not kept.

Column: fbioe-07-00257.nxml--Protein-coding_RNA
Caption: based on the interactions of 13 lncRNA–miRNA pairs and 10 miRNA–mRNA pairs (Figure 3A; **Table 1**)  Hypergeometric testing and correlation analysis results of ceRNAs networkBTBD3CASP9LCN2FOXP1AQP1SCNN1ACGNFAM162AATP1B1AXIN2
Genes (10): CASP9, CGN, LCN2, FAM162A, AXIN2, SCNN1A, BTBD3, FOXP1, ATP1B1, AQP1
